Paper: PMC9468105
Gene lists read by software from the paper's tables and supplementary files (Rummagene). Names were converted to human gene symbols, whatever the organism studied; row order is not kept.

Column: 401_2022_2478_MOESM1_ESM.xlsx-Table_S5-Unnamed_6
Caption: Supplementary file1 (XLSX 114 KB)
Genes (11): ATRX, BRAF, H3C2, NF1, PIK3CA, PIK3R1, PPM1D, PTEN, PTPN11, SETD2, TP53
